Source: Rummagene, which extracts columns of genes from supplementary tables. Genes are given as human symbols even where the study used another organism, and not in the table's order.

Genes (7): C1D, C2, C3, C4A, C5, C6, FUT1
Column: main.nxml--Specie
Caption: used to identify chitosan via particular chemical shift of protons and carbons [75], [109] (**Table 2**)  Proton and carbon hemical shifts of chitosan based on Lavertu et al. [107] and Vårum et al. [72]HAcH2DH2A, H3, H4, H5, H6H1AH1DC1AC1DC2C3C4C5C6C acetyl

Paper: PMC7103275
